Paper: PMC11445541
Gene lists read by software from the paper's tables and supplementary files (Rummagene). Names were converted to human gene symbols, whatever the organism studied; row order is not kept.

Column: 41419_2024_7093_MOESM2_ESM.pdf-25-MAT2A; 41419_2024_7093_MOESM2_ESM.pdf-26-MAT2A
Genes (7): ALKBH5 FTO FUS G6PD MAT2B METTL14 METTL3
